Paper: PMC3372225 (part 1 of 3)
Source: Rummagene, which extracts columns of genes from supplementary tables. Genes are given as human symbols even where the study used another organism, and not in the table's order.

Column: gm315-S5.XLS-Table_S3-RPE-Choroid-Unnamed_3
Caption: the corresponding gene lists and data are provided in Table S3 in Additional file **5**  Additional file 5Table S3. RPE-choroid (sheet 1, Table S3, RPE-choroid) and retina (sheet 2, Table S3, Retina) disease module gene lists and associated data  Click here for file
Genes (1983): HTRA3, FCGR2B, SEL1L, CLEC14A, SDC4, ZG16B, S100P, NEDD4L, FDCSP, ETV6, RAPGEF1, ZCRB1, TAF8, MTHFD2, C14orf132, CITED1, ITGB3, PRR11, NEXN, PTPN3, MS4A2, ZNF577, ADAMTS1, APAF1, RAX2, SCGB1D1, TMEM44, GAS1, SEMA6B, COL3A1, KCTD4, CCDC88C, MYL10, SPATA18, ALYREF, HIC1, CABP7, HDAC10, ADRA2A, PRRG1, TMEFF2, DUOXA1, NPFF, NCLN, CTSV, TMEM8B, TMEM128, SMOC2, MLLT11, KRT19, ARSB, SPATA33, PTPRB, ABT1, ITCH, FAM13A, HPS5, PLAU, TMED2, KCNE1, PGK1, NABP1, FBXO40, GART, PKHD1L1, PDS5B, CD53, CENPU, TDO2, RPL27A, TUBB, SLC6A12, ADAM28, CCL3, LRRFIP1, DCBLD2, SHKBP1, CSF3, CLDN5, SOX7, CNN2, ALPL, C1orf87, DAB1, GSX2, LAPTM4B, ICAM1, GPATCH2L, WFDC2, CYP4F11, KLHDC8B, MELK, ZNF500, NASP, ADH1C, MT2A, ZNF175, GRAP, EIF2S2, HGD, DDIT3, ADH1A, LILRA4, PRPF31, RIPPLY3, UEVLD, NTN3, LACC1, C11orf52, LRRC17, SASH3, CCDC40, GLI4, WBP1L, RLIG1, C1orf162, SLC39A12, CCR7, ZNF568, PPP2R2B, NCF2, TCL1A, PGA3, ATP6V1C2, TGFB1I1, KRT15, CHRNA3, S1PR3, ANKRD36B, TMEM64, MCMBP, S1PR4, CTBS, TGFB3, PPP6R1, FCER1G, KRT86, TUBA3D, IDO1, TUBA1C, SPMIP4, FOXD1, SDHA, TIMM8A, MAPK13, GYPE, OMD, ANGPTL4, PGR, NUTM2A, MYOZ1, IRAK1, UBA6, GJB2, TFCP2L1, GABPB1, PCNT, ADGRG6, FKBP11, NEURL1B, ST6GALNAC3, RNF152, IL27RA, TNFAIP2, ADRA2C, HYKK, EEF1D, SMOC1, DIMT1, KLHDC7B, DUSP22, CLEC2B, FGF7, DUSP1, TYR, SELE, PI16, CHRAC1, HTR3A, ETNK2, S100A9, KIDINS220, PISD, KIR2DL2, NMI, PCCB, CHST2, PI3, GNL1, ITPKC, GATA3, SGCA, ATXN7L1, PPAT, CDCP1, SPIB, ALX1, P2RY8, IRX5, VAV1, AVIL, CD59, RAB2B, RTF1, CAB39L, NEDD9, ABCC3, UBE2J2, LIMS3, IL2RA, UGDH, RIPOR3, CA12, PPM1K, RGS12, SIN3B, HSPA1A, DCT, SLC31A1, PDE6A, GDPD3, SULT1B1, KDELR3, FOLR3, DES, RBM6, TTYH2, NCKAP1L, VGLL3, APLF, XAF1, MYOZ3, MEDAG, SIGLEC9, ATP4A, STK17B, C2, VASH2, CFAP92, ENPP1, GPAT4, PIEZO2, FMO1, INHBB, SV2B, VWA5B2, PIK3R5, SAA2, TPGS2, GHR, MSX2, SLC39A1, SCARB1, CPM, RRP15, FAM193B, CRYAA, DMAP1, IGSF22, MED25, KLK11, RCC1, AFF3, CD96, CD163L1, DYNC1H1, MTERF1, IL6, NLRP12, CPLX3, ICA1, LITAF, CCM2L, PDLIM2, VMP1, PAPSS2, IGLL1, APOLD1, DCN, UNC5B, MARVELD3, UBE2K, SLC30A2, CYBA, RHBDL2, KCTD15, ITIH4, SPAG8, CDH18, CD209, ANO2, ITGA8, EXT1, METTL21A, HK3, MOB3C, TAGAP, GALNT1, TPM4, ACTC1, GNB4, LGALS2, ACP6, MARCHF6, NSMF, CALHM6, PARP8, FADS2, COL8A2, FAM13B, SPINK2, STRIP2, CXCL12, CHIT1, PRRG4, HBB, NOS2, IMMP2L, TAF13, ESPNL, OLFML3, ZBTB20, GAL, CASP4, ASPRV1, CD3E, MYC, SHANK2, FAM181B, AFAP1L2, FBLIM1, CASP5, CCL26, CDKN1B, PLCL1, REN, HMOX1, SPRY1, S100PBP, ZNF484, ATM, PAM, CRCP, C9orf85, GOLGA8A, SLC37A1, SUGP2, SLC38A11, PABPC1L, RNPC3, MYO1G, ZNF138, TAX1BP3, HSD17B1, SULT1A1, KRT16, TUBA4A, CCN1, SLC25A5, HRCT1, HNRNPA3, RBBP6, TM4SF4, CEMIP, PGM2, HFE, PLXNC1, FAM110C, GIMAP8, CEP104, KATNAL2, PYROXD2, ANGPTL7, TSPAN5, VIPR1, FGD1, KIF23, PAK4, RGS1, RDH11, ISG15, SH2D1B, VPS13D, CD34, SMCHD1, KCNIP3, GABARAPL1, EWSR1, ATP2A2, TRABD2A, PUM2, C12orf76, LTBP1, AQP7, MPPED2, TDRD9, STEAP4, ARB2A, STAC3, RGS18, KIF7, TIGAR, SLC2A5, DDAH1, P4HTM, PRELID3B, SLC25A37, IBSP, GRAMD1A, BRF1, RIPK4, BLNK, SSH3, RCL1, AIM2, SAA1, ANGPTL2, TC2N, TRAF3IP3, NUDC, COL12A1, AASDHPPT, C5orf24, SERPINB9, GLI2, KRT1, EGR2, FGD5, TMEM102, MIDN, TSNAX, NLRC5, CDR2L, SLC31A2, HMBOX1, BCL2L11, PLA2G7, FCGR3A, KCNN4, CCL28, COL6A3, TREML1, IFIH1, HSPB7, SEMA3G, PDE2A, TFRC, LEF1, ANKRD13D, HP, MNMIP1, FOS, CASP8, YIF1B, ALOX15B, ACSS1, SLC46A3, TIA1, POU2AF3, ANO1, OLFM4, NCS1, RMI1, MNT, C2CD4C, AQP1, LZTR1, LILRA1, MMP3, FAM204A, CDH15, MTHFD1L, SLC6A16, ARFRP1, RORA, SLC34A2, KLK7, SGCD, GALNT15, SDC3, SOX17, DNAJB1, DCAF5, ATG5, SLC45A3, GZMA, TAGLN, CCL14, CENPT, ACAN, LAX1, CCNL2, SYT15, KLHL6, MFAP3L, EDNRA, STK32A, PPIL4, RHEX, SLC20A2, PTGS2, KCNMB2, DENND1A, GOSR2, PILRA, SDAD1, SFTPA1, ZNF276, SNCA, RPSA, UBQLNL, EFHD2, FLT4, FAM221A, IL6ST, TXLNB, CHORDC1, FMO3, PAQR8, IRF5, MT1M, LAIR1, CSNK1A1, ABCC11, NHSL3, TRPM3, CFAP300, SLC16A12, PDGFD, CD300LG, PARP14, CLTRN, BET1, S100A1, RRN3, MSR1, GPR107, HSP90B1, TTC23, HHATL, SLAMF8, SLC25A29, TPCN2, CXCL3, RAB33B, CCDC85C, SNCAIP, BPIFB4, DDX21, GSTA3, IRF1, CDKN2A, ANXA11, TMEM80, SHISA2, PLSCR4, PLPP1, CD8A, ZNF586, RDH13, HIGD1A, ZMYND15, STS, NOSTRIN, TIAM1, SORL1, METTL1, ROR1, RNF14, H2AC14, DNAJA3, TSC22D1, VSIG10, ATP10B, NSUN7, MYH9, GNLY, GCA, RBM3, SHC1, ZMAT3, ADAM9, DPEP2, KLRC2, EHBP1, TMCC2, CA1, TRMO, GEM, GSC, L1TD1, POU5F1, HSF4, ROBO4, PTAFR, VCP, PNMA8A, PON3, CCL19, MYO1E, ARL6IP1, RCCD1, OSGIN1, CCDC126, SWAP70, KMT2C, ESRRB, CAMLG, COX15, ZMYND11, FZD10, GEN1, TGM2, PON1, DENND2A, WIF1, WLS, TBC1D7, DUSP5, TNFSF13, COL25A1, SMG6, MEMO1, LRRC55, IRAK3, GLIPR1L2, OSM, LAPTM5, HEYL, FKBP5, DUOX1, TMC6, DDAH2, GSTT2, ACE2, BCL2A1, ACSM5, ITGB3BP, TNFSF14, FMOD, PNISR, ASPG, PXN, GBP1, DIP2B, PHACTR2, TLR7, DRD3, AKAP12, SLC16A5, LILRB3, DOK1, POSTN, IL16, RBIS, LGALSL, MMP15, FOLR1, MAP4K3, RAB3IP, HRK, TCTN1, B4GALT4, DMD, RAPH1, PDE4C, MND1, IL18R1, SMC4, SYNPR, NAGS, SERBP1, MMP9, ZNF703, RFLNA, IFI44L, ARL9, BFSP2, EHD2, TRIM27, TRMT2A, NLN, CD93, IFIT2, AREG, CASP10, GFRA3, C20orf96, GMPPB, COL4A1, KLRD1, CD177, SERPINB8, LCLAT1, FKBP10, CDC14B, TRIM6, APBB3, CHRDL2, HSD17B7, PTPRC, PICALM, IL18RAP, TPD52L1, PSMB9, EDC3, PHLDB3, LAMP5, ILDR1, NMRK2, RAB42, RBM8A, DIPK2B, DPH6, ZNF449, U2AF1L4, RPL23, KDELR2, TK1, SLC22A23, DMBX1, OR51E1, SLC6A20, FLAD1, CENPB, C2CD4B, FYB1, AK3, FAM110D, ABHD15, GPR4, EYA2, SMCO3, APOBEC3C, COL11A1, TDRD7, OR10A5, ARRDC3, WDR19, SLC5A10, RPS13, ADAMTS8, ELN, CLEC4D, KRCC1, TGFA, SHF, ANKK1, SIRAL2, ZBTB7A, DLGAP3, WWOX, ARHGDIA, SLK, XCL1, RP2, IL1R1, MAPKBP1, NOD1, ADRA2B, METTL22, EME2, SOCS1, MRC1, PILRB, NPY5R, GNAT1, CD2, EGR3, WFIKKN2, ITLN1, FCRL5, CYP2S1, SCYL2, EDN2, SRGN, RAB5B, MAG, CX3CR1, SHISA3, TFPI, BZW2, GSDMB, DOCK3, HPDL, PRSS36, FAM32A, GRAMD1C, CLDN23, SERTAD4, CD33, SP100, P2RX7, CTHRC1, AQP3, DMAC2L, GAPDHS, DUSP8, TEKT4, LRP8, IGFBP3, SGK3, TOMM34, KLC3, RPN2, ZNF469, ZNF26, MMP1, CD1D, CPPED1, TSPAN14, PLVAP, LRRC8E, SCNN1A, SLC7A4, WIPF2, MT3, BIN1, CNN1, ITGB1, GALNT14, MAPKAPK3, MECOM, ASNS, NPIPB3, COL5A1, ANKRD6, HIP1, VDR, MASTL, STEAP3, CDH1, ADAMTS4, GCH1, CD151, RXRA, AKAP8L, RCC1L, STK11, ASAH1, ZFAND5, HERC2, MPZL3, NRP2, CTSS, H2BC26, VWF, DAPK3, TGIF2, NCOA7, SRSF8, CYP4X1, SLCO1C1, NPR3, ATG10, PNKD, PPP6R2, FGF9, CSAG1, NRXN3, SERPINE3, EXOC3L1, PAXBP1, C1orf226, TNXB, PTGIR, PITPNA, CHFR, CCT6B, WDFY4, FKBP1A, OVOL1, LILRA5, L3MBTL1, PROSER2, FARP1, ADAMTS5, C7, ING5, PRSS33, CTSL, PDE6H, CFAP418, MT1B, DCAF6, TUBD1, LCE1C, BCAS4, FRYL, BICC1, BOC, RPS6KA1, MTCH1, TSPYL2, TLR2, PTP4A1, CCL4, TMSB15A, DBNL, LTK, PIK3C2A, SIAE, IGSF6, PGM5, HUS1, NUDT18, GBP3, CFB, CTSB, GPBAR1, POPDC3, PRMT2IP, DNAJC7, MAMDC2, GMPPA, SNAPC1, FAM81A, IGF2, CIMIP2B, CTSW, DCTD, AOX1, SLC37A2, PPBP, IER3, KAT2A, GUCA1B, FHOD3, SOCS3, KCNB1, CYTIP, ZBTB24, CRYGS, PHF19, PUS7, SCGN, KLHL2, ATG4C, DUSP18, TBXAS1, NSUN6, ENTPD6, GSTZ1, IL4I1, RNLS, PPIAL4A, IRF2, BTNL3, HSPA6, TMT1B, RAC3, GLDC, SGSM2, ELAVL1, RGCC, LAMB1, PLLP, MYO5C, HR, CORO1A, RALBP1, PHF10, NR4A1, SLX9, TNFAIP3, FGFR3, GSTA5, CD69, COLEC11, CYYR1, RBM22, RCAN1, RPS2, CXCL10, RGS5, LYPD1, LCK, GSTCD, EPO, CAMK2N1, ANGPT2, MPEG1, C1QTNF2, BTN3A2, EIF2AK2, ZNF215, KIF25, IFNAR2, TPTE, LRRC25, GALNT2, LEPR, SEC24D, LILRB1, PBX4, NCKAP5, NINJ2, SPATA13, LBH, SFRP1, CERS5, RNASE2, FNTB, B4GALT7, FCGR2A, ERBB4, MEST, RPS6KA5, ZWINT, BCL10, MPPED1, LRMDA, ULK1, TNFAIP6, PAX3, NRP1, ARL4A, ANXA8L1, IGFALS, CXCR2, REPS2, NBN, CCDC136, CARD9, NBEAL1, FKBP14, ALG1, CD24, IL21R, VASP, GNGT1, C15orf61, EHHADH, PABPC4, NSUN4, RHOQ, IRF4, RASL12, VNN1, JUP, CUL4B, KIAA1755, MT1G, UBD, ASB1, SCGB3A1, PDK4, NREP, HELLS, AKR1C3, ENO1, FEM1B, CCDC3, LY75, VASN, PIWIL2, CD3G, USP34, WDR3, SLC19A1, FILIP1, CD3D, DPYSL3, HBA1, SH3KBP1, CORO1C, TIE1, TCHP, SOCS2, B2M, PCDH7, DENND1C, MARCO, ZDHHC20, ARHGAP30, DOK2, ARMCX5, SMYD4, CEBPD, OPCML, SYTL5, SVEP1, SERPINF2, CXorf65, FCN1, SIGLEC11, PWP1, YKT6, CD28, FAM161A, LRRC15, PPFIBP1, ABCA4, PAQR5, NOVA1, EFR3B, NT5DC2, KIF5C, NHERF2, DDX42, SLAMF1, LARGE2, RAB11FIP5, TMOD1, SCARA3, DHH, PALLD, KCNJ14, SLC26A7, PSMD8, FOXF1, ARR3, PKD2, HEMK1, LRRC20, MCRIP2, RERGL, STRA6, MILR1, MBNL1, TNNI2, KLF16, SEMA4A, H2BC21, L3MBTL2, SDCBP, PDE6G, IL1B, AGPAT3, H3C4, CHN1, TP53TG3, DIAPH2, AJUBA, TNFRSF10C, MMP28, RAPGEF5, DUSP2, WASF2, NLRP1, REEP3, LIPH, ASPA, DNAJB4, FGR, TUBA1A, PAPPA, HNRNPDL, SYNCRIP, LILRB2, CCL23, CA4, CDH23, PLN, KLRC1, ANXA1, GM2A, WIPI2, UGT2B10, DPYD, CYP26B1, SPTB, TDRD10, B3GNT5, AGAP4, LMO3, TOGARAM2, MAVS, GALNT10, MTCH2, KMT2A, CDH3, MAGT1, TPSG1, PHKA1, GGT6, CD38, H3C2, SCAF11, SLC6A13, ST3GAL5, SFRP5, LOX, SLC24A3, MXRA5, ZNF236, PTGDR, APOC1, RIPK3, LRR1, SLC14A1, ADAR, FCRL2, FADS1, MUC4, PITX1, IL7, PLIN2, SCD, PDZK1IP1, NR4A2, THAP8, SLCO1A2, CYTL1, FAH, KCNK17, BDKRB2, BCAT1, GTF2H4, TGFBI, CD48, SLC7A6, ABCA8, BIRC3, CCDC125, ZSCAN4, ABCC5, SYTL1, SOWAHA, OTULINL, GNG2, FAM3B, SLC4A2, UCHL1, TAF15, C17orf67, HSPA8, RP1, UNC13B, TRIM41, HTR7, CDC6, SNX8, SLC1A7, PDLIM5, GRK3, PHOX2B, VHL, BMS1, GSTT1, ZNF813, GZMB, SDC1, CXCL2, KBTBD12, GLIS1, SLC35E4, CYBB, MDFIC, TRIM45, DACH2, PRRT2, LHFPL4, EMP3, ZC3H12A, CEBPE, TNFSF13B, SUMO3, CERK, C1QTNF1, ENOSF1, PLEKHA5, SLCO1B3, WDR46, CAPS, PHLDA1, P2RY14, SGCG, CRYBB2, MATN3, CYP4B1, CNTN3, GPATCH4, HDC, INPP5K, TMEM47, MRPL42, DDIT4L, TRIM66, SRGAP1, MS4A7, GOLGA6L9, JAML, ATAD3B, EGFL6, CALCA, FNDC5, WNT6, COX19, AMPD1, WNK4, SLAMF7, P2RY13, GPIHBP1, FBXW11, CD8B, RAPGEF4, PLPPR2, GPR84, GABRQ, VEGFC, PPIB, NETO2, TIPE2, RRP12, C1RL, HIF3A, SFRP2, PRKCQ, TOM1L2, ABCA6, NME8, MYOC, CNDP1, ENTPD1, TLL2, VSIG2, C1QTNF12, SMCO2, AKR1C1, FN1, WIPI1, SLC22A8, HBZ, CDC42SE1, POLR3E, SPP1, CST3, ALDH1L2, ALPP, MUSTN1, MFSD2A, GDAP2, WDR1, GBP5, RND1, PGLS, LPAR1, TWSG1, RASSF1, PKDCC, NPM3, FRY, ANKRD22, PLEKHH1, DEFA3, ADAMTSL1, ALKAL2, FOSL2, CCR1, RPA4, APBB1IP, PODXL, PLXNA2, MS4A6A, ARHGEF10, MDM2, AMT, SRRM1, PHF21A, IKBKB, DIS3, ZNF92, HTRA4, AKR1B10, KIZ, S100A2, FAM151A, EDNRB, GPR65, BNC2, SH3D19, LRATD1, HBD, CTSO, AMY1C, NFE2L3, CPED1, MALL, MYRIP, CDSN, CA2, SH3RF3, SCGB1D2, SNED1, PLCXD3, SLC22A6, RAX, APOBEC3G, IKZF1, TREM1, G0S2, MAFB, GABRE, CXCL8, THEMIS2, NELL2, TMEM25, SOX1, PEX6, NLRC4, DRAM1, CCL17, GPR34, ADAMTSL5, DLX1, LY6K, WEE1, NDST4, SP5, TSPAN6, NUCKS1, MKX, SLC11A1, CAVIN2, KIFC1, MYO1C, FABP1, LRRC2, ZNF684, AEBP1, ADAMTS9, MOV10, ZNF541, CD44, EFHD1, LRAT, GBGT1, TTYH1, SPTLC2, ALDH1A3, SNX10, CCL3L3, MMP19, TAFA2, MIOS, ABCG2, TBX1, NCF1, ACTA1, CLMP, CYTH4, IL1RN, ZNF641, CXCL14, GPR88, BMP2K, ADAM22, NR4A3, ICE2, WDR4, CDC45, MYRFL, TLR4, ENGASE, FECH, NAV2, CST6, TGFB2, LYZ, AHSP, CHDH, FRMD6, UTP15, CD72, SMIM43, RASEF, BMX, ELP5, MAP7D3, BIRC5, JUNB, HCAR3, ARSJ, ZNF652, MRC2, DBH, LRG1, HOMER2, IFT54, ITGA9, LGALS7, BEX5, HERC4, KLRB1, F11R, MAEA, PGAP2, JCHAIN, PRPS2, ORM1, PCK1, GJB1, TPGS1, ARHGEF15, SNRPA1, SNX20, KSR1, STK38L, SCN9A, PLCXD1, RELL1, SALL4, DLK1, UTP14A, NGRN, BTNL9, MYOT, FAM91A1, FZD2, CCR2, SKI, CCDC25, RGL4, ZFP57, EMP1, KLRC4, CHMP4B, HSP90AA1, UBA7, NRDE2, CHI3L2, OSTM1, ANKRD10, COMP, TMPRSS5, ITPRID2, KAZALD1, PLPP5, OASL, IL33R, SORBS1, CPVL, CHCHD7, PLEKHS1, EEF1A1, BDKRB1, HHIP, CCDC102B, SERPINE2, CPNE5, ICOSLG, CD84, RERG, C22orf15, WDR27, PNPLA3, ERAP2, QRFPR, SRSF10, ARHGAP6, PDE7B, SHOX2, GSR, PMEL, TMED7, TNFRSF17, H2AC11, IL1R2, LRRN2, GAS6, P4HA3, GAD1, NANS, NRN1L, DKK3, NOC2L, ADAD2, NKAIN4, VCAM1, PEAR1, PLIN4, DR1, S100A4, PCLAF, EIF4EBP2, HMGCS2, TRIM14, VENTX, PIAS2, INMT, GPR157, CAMP, NHP2, SLC13A3, MYLIP, TPD52L2, PRKAG2, HAUS5, RELT, OXT, PLEK, CSTA, DCANP1, RHOB, ATP2C2, CCDC82, GPR68, SLC22A3, TRPM1, ACVR1C, TNFRSF10A, RCHY1, ZDHHC11, TSEN54, CAPN12, ZMAT1, RASGRP2, GZMK, PLAC8, SUPT20H, THUMPD1, ALAS2, DCAF12, NDOR1, NOG, SEMA5B, CLEC4E, ARL11, BCAN, SEC24A, BICRA, MMP25, CALCRL, EAF2, S100A6, ABI3BP, LST1, CRACD, GZMH, RARG, CDH19, CTNNB1, PIK3AP1, MAMDC4, EDN1, MMS22L, TUBB2B, PTGIS, SHPRH, GSTM4, TLR1, SIMC1, RAD51, TEX101, SIGLEC15, MPRIP, F11, ITGB8, SLCO2B1, CXCL11, ZP3, NHLRC3, VPS4B, FPR2, ZNF768, GPR20, SLC25A42, LUC7L3, HLA-DQA2, OGDHL, GCHFR, BCKDK, SSUH2, APLN, KANK2, NKG7, ADGRE1, CCRL2, THBS2, ACTBL2, MYL2, DEFA4, GLDN, ADAMTSL3, SLC38A1, CCL8, FAM107B, ACSL5, CASQ2, INSL3, MUC1, HSPA5, ANKRD2, ABCB10, ZNF211, JPH2, ODAM, TASL, SAA4, H3C10, FCRLA, SPAG11B, SLC25A51, CKMT2, TECPR2, SLC1A1, HCRTR2, AHCTF1, CRELD1, CCSAP, NEFH, PRAP1, PKD1L2, ABCA2, LHX6, HCK, SULT1C2, KLF2, HES6, LYVE1, CD86, MAGED4B, PLCD4, ITIH5, CLXN, GNA14, SMPDL3A, TMEM26, CXCL9, RETN, ETV7, VIP, ASTN2, ZNF83, EBI3, MGARP, DPY19L4, UBOX5, CCL5, IRAG1, ACTR3, APOL6, LACTB2, H2AC19, NKTR, FERMT3, WNT5B, MMRN2, CSPG5, CRYZ, ARHGEF25, TOM1L1, TNIP3, WNT4, CTSC, HBA2, ANPEP, PSPH, SOSTDC1, ECHDC3, ADAMDEC1, H2AC6, LRRN1, USHBP1, TUBB2A, LAG3, TMEM217, FMO2, NAIP, SP140L, APMAP, C3orf38, RND3, PDE8A, GPAM, E2F3, CPXM1, ARID5B, RPS6, PBX2, CYB5R4, ROBO1, EGFL8, RPS6KA3, NR2F2, PJVK, SECTM1, MDFI, CCN2, SULT1A4, ADAMTSL4, SEC14L1, CD300LF, FPR1, STON2, ASAP1, CAPRIN2, CCL2, DIDO1, ORAI1, ANKRD54, CMKLR1, TMEM125, SAMHD1, GLIPR1, RETREG1, OGFOD2, TSPAN32, RTL6, SLC2A12, TP53I11, HPGDS, LHFPL6, COG2, ATG4B, KYAT1, HMGB2, SLC35G1, BUB1, WIPF1, RAPGEF6, MCMDC2, RUNX1, EIF2AK3, RAC2, RASD1, ZNF217, ATP5PB, QPCT, ARHGAP26, GBP4, H2BC5, TUBB3, PIGL, SLC5A3, TPCN1, CX3CL1, CYP4Z1, DLL4, SCT, SST, HK2, OPHN1, KIF1A, RPRML, DNASE1L3, PTPRE, CTDSPL2, UGCG, RGS11, HAUS6, MLANA, H6PD, MAFG, CIITA, BAZ1A, MYO7A, ARID4A, BASP1, MS4A1, FNDC1, TRAF1, MITF, CCP110, LRRC1, ITM2B, BRSK1, GAS2L3, ANTXR1, ARHGAP22, SYTL3, ALB, PLP1, CYB5R3, FSTL3, KCNJ13, HLF, SIT1, TSLP, IL13RA2, TNFRSF11B, TPRKB, RGS9BP, ADM, SLC35G2, CALD1, SPACA6, SMAD6, PACSIN3, DDIT4, PDPN, CLEC2D, TASOR2, TMEM88, PNMT, PPP4R1, MS4A4A, CYP26A1, PPP6C, CRHBP, CLCN2, RSPO2, CCDC8, ANGPTL6, MAP4K5, COL5A2, THBS3, GATA2, CIAO1, MLIP, GNB3, SORBS2, CALHM5, TYRP1, CDC50B, ATP8B2, THEM6, CFAP61, ADH4, KCNV2, ADAT2, CEACAM8, NDRG1, ARMCX3, UTP4, ENPP5, USP53, CRLF1, CDHR5, BIRC7, HDDC2, MARCHF2, ACCS, DNPEP, LTBP2, S100Z, H2AJ, BIN3, KLF4, TRERF1, RPAIN, CNOT2, FMO4, PENK, IFI6, FDX1, TNNT3, HCAR1, CKB, EPSTI1, ITGAL, MIER2, EPB42, CHST11, FAM124B, DIO3, PBLD, AOC3, MED4, MIA, APC2, P2RY6, MPZL2, F8, RNF150, UBL4B, TRPM7, BTN3A1, FGG, FAM241A, SLC16A14, LBP, CXCL1, MAMSTR, PLSCR1, LTF, BCO1, SLC23A3, FZR1, TDRP, RBBP8, CTC1, SIGLEC10, SOCS6, CRISPLD2, SLC19A3, EZR, TRIM7, STX4, CLASP2, COL20A1, CSAD
